Source: Rummagene, which extracts columns of genes from supplementary tables. Genes are given as human symbols even where the study used another organism, and not in the table's order.

Genes (31): CCL20, CCL7, CD226, CLEC10A, CSF2RB, CXCR5, ELMO1, FCGR2A, HLA-DQA1, IFNG, IFNGR2, IL12B, IL18R1, IL23R, IL27, IL2RA, IL7R, IRF5, IRF6, IRGM, ITGAV, LACC1, NFKBIA, NOD2, PLA2R1, SERINC5, SLAMF8, STAT3, TAB2, TIMD4, TNFRSF14
Column: ADVS-9999-e76509-s001.docx-5-Gene; ADVS-9999-e76509-s001.docx-11-Gene; ADVS-13-e76509-s001.docx-5-Gene; ADVS-13-e76509-s001.docx-11-Gene

Genes (29): ATG5, CCL20, CCL7, CD226, CD40, CSF2RB, CXCL5, ELMO1, FCAR, FCGR2A, IFNG, IFNGR2, IL18R1, IL23R, IL2RA, IRF2BP2, IRF6, IRGM, ITGAV, LACC1, MAP3K8, NFKBIA, NFKBIZ, OSMR, PLA2R1, SERINC5, STAT3, TAB2, TNFRSF14
Column: ADVS-9999-e76509-s001.docx-6-Gene; ADVS-9999-e76509-s001.docx-12-Gene; ADVS-13-e76509-s001.docx-6-Gene; ADVS-13-e76509-s001.docx-12-Gene

Genes (37): ATG5, CCL20, CCL7, CD226, CLEC10A, CSF2RB, CXCL5, FCGR2A, HLA-DQA1, IFNG, IFNGR2, IL12B, IL18R1, IL23R, IL27, IL2RA, IRF5, IRF6, IRF8, IRGM, ITGAV, LACC1, MAP3K8, NFKBIA, NFKBIZ, NOD2, OSMR, PLA2R1, RIPK2, SERINC5, SLAMF8, STAT3, TAB2, TIMD4, TLR4, TNFRSF14, TRAF3IP2
Column: ADVS-9999-e76509-s001.docx-7-Gene; ADVS-9999-e76509-s001.docx-13-Gene; ADVS-13-e76509-s001.docx-7-Gene; ADVS-13-e76509-s001.docx-13-Gene

Genes (51): ATG5, CCL20, CCL7, CD226, CD40, CLEC10A, CSF2RB, CXCL5, CXCR5, ELMO1, FCAR, FCGR2A, HLA-DQA1, IFNG, IFNGR2, IL10, IL12B, IL18R1, IL23R, IL27, IL2RA, IL7R, IRF2BP2, IRF5, IRF6, IRF8, IRGM, ITGA4, ITGAV, LACC1, LTBR, MAP3K8, NFKBIA, NFKBIZ, NOD2, OSMR, PLA2R1, PRKCQ, PTAFR, PTPN2, RIPK2, SERINC5, SLAMF8, STAT3, TAB2, TIMD4, TLR4, TNFRSF14, TNFSF15, TRAF3IP2, TYK2
Column: ADVS-9999-e76509-s001.docx-10-Gene; ADVS-13-e76509-s001.docx-10-Gene

Genes (46): AKT2, BAX, BCL2, BCL2L11, BMPER, CAT, CCL2, CDH1, COL1A1, COL3A1, CXCL8, FN1, GSR, GSTP1, HMOX1, ICAM1, IL12B, IL12RB1, IL17A, IL17RA, IL1B, IL6, ITGAL, ITGAM, ITGB2, ITGB7, LYPD8, MMP1, MUC2, NFKB1, OCLN, PIGR, PRDX3, SERPINA3, SOD1, SOD2, STAT2, STAT5B, TFF3, TGFB1, TIMP1, TJP3, TLR4, TNF, TNFRSF1A, TNFRSF1B
Column: ADVS-9999-e76509-s001.docx-45-Gene; ADVS-13-e76509-s001.docx-45-Gene

Paper: PMC13359404
